Paper: PMC11291138
Gene lists read by software from the paper's tables and supplementary files (Rummagene). Names were converted to human gene symbols, whatever the organism studied; row order is not kept.

Column: media-1.xlsx-STable5-NVP_Signature
Genes (207): ITGA10, PRSS23, AHNAK, TIMP3, LSR, RERGL, LRRC32, FLT1, SLC39A8, TAGLN2, CDH5, ETS1, SRARP, SYNE2, ADGRA2, COL4A1, C11orf96, COL18A1, EBF1, FAM89A, NOTCH4, PAWR, PTH1R, CAV2, GJC1, TM4SF18, FSTL1, GGT5, PECAM1, PMAIP1, JCAD, NID1, ESAM, PELO, TCN2, TGFBR3, IL32, LHFPL6, ID1, SERPINH1, SMIM10, PODXL, SPARC, FOXC1, CRIP2, LY6E, PLAC9, CDA, CGNL1, SNCG, BTNL9, IFITM3, TAGLN, CD34, HES1, CALD1, SLC38A5, PTP4A3, MSRB3, TGFB1I1, ZIC1, ABCG2, NXN, ERG, COL1A2, FLNA, THSD4, ATP10A, CCN1, MYO1B, ITM2A, TESC, CAVIN1, LEPR, MYO1C, HES4, EDN1, TIMP1, IGFBP6, ANGPT2, EMP2, RGS5, PAPSS2, LIMS2, HYAL2, UACA, LAMC1, TMEM88, FRZB, SPOCK2, NR2F2, MYRIP, ACVRL1, CAV1, SLC2A1, PRKCH, GALNT18, CDH6, GIMAP7, TIE1, MYCT1, CA4, IGFBP4, IGFBP7, NET1, APOLD1, EPAS1, AFAP1L2, ISYNA1, RRAS, PDLIM1, HIGD1B, PDGFRB, CD151, DCN, COXFA4L2, TNS2, PRELP, NOTCH3, TM4SF1, CCN2, LAMA4, TSPAN9, PDLIM2, TPM1, CRIM1, ADGRL4, COX7A1, ICAM2, ARHGAP29, KANK3, RASGRP2, TPM2, SMTN, EHD2, PERP, MECOM, NOSTRIN, CFH, CAVIN3, TFPI, ANXA3, DIPK2B, OCLN, ABCB1, ID3, ITGA1, LMCD1, CLDN5, ADIRF, PHLDB2, ELOVL7, PALMD, COL6A2, NHERF2, KANK2, BGN, RBPMS, FN1, SOX18, IFI27, BSG, COL4A2, MUSTN1, CRIP1, GNG11, CSRP2, MGP, TINAGL1, LAMB2, TSC22D1, ROBO4, CMTM8, MYL9, CD320, PLXDC1, HLF, TUBB6, ARHGAP10, RAMP2, ADGRF5, TSPAN4, VWF, TMEM204, SLC7A5, TGM2, SVIL, RASIP1, COBLL1, MAOA, SLC7A1, TBX3, CAVIN2, RND3, EGFL7, VAMP5, PTPRB, EMCN, EVA1B, DUSP5, CLEC14A, ITIH5, MFSD2A, RUNDC3B, CYYR1, BCAM, PLCB4
